Paper: PMC6046400 (part 1 of 2)
Gene lists read by software from the paper's tables and supplementary files (Rummagene). Names were converted to human gene symbols, whatever the organism studied; row order is not kept.

Column: Table_3.XLS-primer_list-Unnamed_2
Caption: the comparative 2−ΔΔCt method. The sequences of primer pairs are provided in Supplementary Table **3**  Click here for additional data file
Genes (7): ALCAM, CREB1, GAPDH, NRP1, NRP2, RAC1, RUNX3

Column: Table_4.XLS-immune_response-Gene_Symbol
Caption: the Z-score curves showed three different peaks (as 1 day for growth of axons, **4**)  Click here for additional data file
Genes (625): ABCA1, ABCB4, ABCC2, ABL2, ACO2, ACSL1, ADAM17, ADAM8, ADAMTS14, ADAMTS7, ADCY8, ADGRE1, ADGRF5, AGRN, AIF1, AKIRIN2, ALCAM, ANXA4, ANXA7, AOX1, APOBEC1, APOE, APOH, APP, AREG, ARG1, ARG2, ARID5A, ARL8B, ARRB1, ART3, ASGR1, ASH1L, ASNS, ATP8A1, AXL, AZI2, BAX, BCL11B, BID, BIN3, BIRC2, BIRC5, BLNK, BMP1, BNIP3, BRD3, C1QA, C1QB, C1QBP, C1QTNF12, C1QTNF3, C1S, C3, C5AR1, CA6, CACNA1A, CACNA1B, CACNA1C, CACNB2, CADM1, CALB1, CAMK1, CARD11, CARD9, CASP3, CAV1, CCDC59, CCDC7, CCHCR1, CCL17, CCL22, CCL5, CCNA2, CCNB1, CCND1, CCND3, CCSER2, CD14, CD163, CD180, CD2, CD247, CD276, CD300A, CD300C, CD300LD, CD3D, CD3E, CD44, CD47, CD5, CD6, CD68, CD7, CD74, CD83, CD86, CD8A, CD9, CDC42EP3, CDH11, CDK2, CELA1, CFH, CFL1, CHD4, CHEK2, CHI3L1, CHSY1, CHUK, CIITA, CILP, CINP, CKB, CLCF1, CLCN3, CLEC4D, CLSTN2, CNN2, CNR2, CNTN2, COL11A1, COL11A2, COL18A1, COL1A1, COL2A1, COLEC12, CORO1A, CRBN, CREB1, CRYAB, CSF1, CSF1R, CSF3R, CTRC, CTSB, CTSD, CTSE, CTSS, CTSV, CTSW, CTSZ, CX3CL1, CX3CR1, CXADR, CXCL14, CXCL2, CXCL3, CXCL6, CXCR3, CXCR6, CYBA, CYBB, CYP1A1, CYP2S1, CYP51A1, DDR2, DDX21, DDX25, DDX41, DEK, DHODH, DICER1, DNAJA4, DNM1L, DOCK5, DOCK8, DOK3, E2F1, ECHDC1, EDNRA, EDNRB, EEF1E1, EGFR, EHMT2, EIF2AK1, EIF4EBP2, ELMO1, ENO1, ENTPD1, ENTPD5, EP300, EPAS1, ETS1, EXOSC5, F8, FADD, FANCA, FASLG, FASN, FCGR1A, FCGR2A, FCGR2B, FCMR, FCN1, FDFT1, FDPS, FER, FERMT3, FES, FGF1, FGF7, FGL2, FGR, FKBP4, FKTN, FN1, FOSL1, FRRS1, FRY, FTH1, FURIN, FUT7, FUT8, G6PC3, GABRA4, GABRB2, GAL, GCA, GDF15, GDNF, GFAP, GHR, GID4, GINS2, GJB1, GJC2, GLI1, GLI2, GLIS2, GLRB, GNA12, GNAO1, GNAZ, GNB2, GNRH1, GPR18, GPR68, GPX1, GRIA2, GRIN2B, GRN, GSR, GUCY1A1, GUCY2C, GUSB, GZMA, HCK, HCLS1, HDAC4, HDAC6, HEXA, HEXB, HHIP, HLA-DOA, HLA-DQB1, HLA-DRA, HLA-DRB5, HMGCR, HMOX1, HOXC5, HRAS, HS6ST1, HSD17B8, HSPA8, HSPB2, HSPD1, HTR2B, IDI1, IFI30, IFNE, IFNGR2, IGF2R, IGFBP3, IGFBP4, IL10RA, IL11RA, IL12RB1, IL18, IL1R2, IL1RAP, IL1RN, IL21R, IL22RA2, IL2RB, IL33, IL33R, IL4R, IL6, IL7R, IMPDH2, INHA, INHBA, INPP5A, INPP5D, INSIG1, INSL3, IQSEC1, IRF3, IRF6, IRF8, ITGA1, ITGA6, ITGA9, ITGAL, ITGAV, ITGB2, ITK, IVNS1ABP, JMJD6, JUN, JUNB, KCNAB3, KCNN4, KLF13, KLHL6, KLK5, KLRB1, KLRD1, KRAS, KRT18, LAG3, LAT, LBP, LCK, LCP1, LCP2, LEPR, LGALS3, LGMN, LILRB4, LITAF, LMAN2, LMO4, LPL, LRP2, LTBP3, LUM, LYZ, MAGT1, MAOA, MAOB, MAP4K1, MAPK1, MAPK11, MAPT, MCAM, MCM5, MCPH1, MDK, MEGF10, MERTK, MFN2, MID1, MKI67, MLLT6, MMP11, MMP12, MMP13, MMP16, MMP2, MMP24, MMP27, MMP7, MMP9, MPG, MRC1, MS4A2, MSH2, MSN, MSR1, MVK, MYH10, MYO1F, MYO7A, NCF1, NCF2, NCKAP1L, NCOA2, NCOR2, NDRG2, NECTIN1, NEDD4L, NELL1, NFATC2, NFKB2, NGF, NGFR, NINJ1, NLRC4, NLRP10, NLRP3, NMT2, NONO, NPM1, NPW, NQO1, NR3C2, NRG1, NRP1, NRP2, NRTN, NT5E, NTF3, NTRK2, OCLN, ODC1, OLR1, P2RY12, P2RY6, PARP1, PBK, PBX2, PDE5A, PDGFD, PEMT, PENK, PF4, PFAS, PGR, PHIP, PIK3CD, PILRA, PLA2G10, PLA2G2A, PLA2G4A, PLA2G5, PLA2G7, PLAUR, PLD1, PLIN2, PLSCR1, PMP2, PNLIP, PNOC, PNPLA3, POLD1, POLE, POLE2, POMC, POU2F2, POU3F1, PPARA, PPFIA1, PPIA, PPM1A, PPP2R2B, PPP3CA, PPP3CB, PRDX1, PRELID1, PRF1, PRKCA, PRKCB, PRKD1, PRMT1, PROM1, PSAP, PSENEN, PSMD1, PSMD2, PTAFR, PTGER2, PTGIS, PTGS1, PTK2, PTPN2, PTPN22, PTPRJ, PTPRN, PTPRZ1, PTTG1, RAB10, RAB2A, RAB31, RAB32, RAB6A, RAC1, RAC2, RAMP2, RAPGEF3, RBPJ, REN, RET, RGS1, RHOBTB3, RIOX2, RIPK3, RMDN3, RNF149, ROR1, RORA, RPL15, RPL19, RPS3, RRAS2, RRM1, RRM2, RUNX1, RUNX3, RUVBL2, RXRG, S100A8, S100A9, SASH3, SATB1, SBNO2, SCD, SDC1, SDC2, SDC4, SELENOK, SELP, SEMA4A, SERPINB9, SF3A1, SFRP1, SFRP5, SFTPA1, SGCB, SGMS1, SH2D1A, SH2D2A, SHCBP1, SIGMAR1, SIL1, SIPA1, SLC18A2, SLC1A1, SLC1A5, SLC22A1, SLC26A1, SLC39A8, SLC44A4, SLC7A1, SLC8A1, SMAD3, SMARCA4, SNAP23, SND1, SOCS3, SOD3, SPHK1, SPN, SPP1, SQLE, SRC, SSBP2, ST14, ST3GAL3, STAP1, STAT3, STAT4, STAT5A, STEAP2, STIM2, STIP1, STXBP2, SWT1, SYK, SYNE1, TBC1D23, TBXAS1, TCF4, TCF7L2, TFF3, TFRC, TGFA, TGFB1, TGFBR1, THBS2, THBS4, THY1, TIMP1, TIMP3, TIPE2, TJP1, TK1, TKTL1, TLR2, TLR3, TLR7, TNC, TNFRSF12A, TNFSF11, TNFSF15, TNFSF4, TNIP2, TNNI3, TNPO1, TOMM40, TOP2A, TP53BP1, TPCN2, TPMT, TRAF2, TRAF4, TRB, TRNT1, TRPM2, TSLP, TSPO, TUBB4A, TUBE1, TXK, TYROBP, TYRP1, UBE2N, UCP2, UMOD, VAV1, VCL, VRK1, VSIG4, VTCN1, WDR46, WNT11, XCL1, XPR1, XRCC1, XRCC6, YIPF6, ZAP70, ZEB1

Column: Table_4.XLS-guidance_of_axons-Gene_Symbol
Caption: the Z-score curves showed three different peaks (as 1 day for growth of axons, **4**)  Click here for additional data file
Genes (35): ABLIM1, ALCAM, BHLHE22, CDH2, CNTN2, CSF1R, ENAH, EPHB2, EPHB3, ERBB4, ETV4, FLRT3, GFRA3, GLI2, HOXA2, HRAS, MAPK1, MAPK8IP3, MYH10, NECTIN1, NGFR, NRCAM, NRP1, NRP2, NRXN1, NTF3, PLA2G10, PTK2, RAC1, ROBO2, ROBO3, RUNX3, SEMA5A, VASP, VAX1

Column: Table_4.XLS-growth_of_axons-Gene_Symbol
Caption: the Z-score curves showed three different peaks (as 1 day for growth of axons, **4**)  Click here for additional data file
Genes (40): APP, BAX, CHST2, CREB1, EIF4G2, EP300, EPHB2, EPHB3, GDNF, GFAP, GNRH1, GPM6A, HSPA8, KIF23, MAOA, MAPT, MID1, MMP24, NCAM1, NEDD4L, NFATC2, NGEF, NGF, NGFR, NRG1, NRN1, NRP1, NTF3, NTRK2, PPP3CB, PTPDC1, PTPRS, RAB11A, RAC1, RET, SEMA5A, SGPP2, SKIL, STAT3, VCL

Column: Table_1.XLS-37_genes-Symbol
Caption: PCA was applied to map various samples in a 3D space (Figure **1**)  Click here for additional data file
Genes (37): ALCAM, APP, BAX, CNTN2, CREB1, CSF1R, EP300, GDNF, GFAP, GLI2, GNRH1, HRAS, HSPA8, MAOA, MAPK1, MAPT, MID1, MMP24, MYH10, NECTIN1, NEDD4L, NFATC2, NGF, NGFR, NRG1, NRP1, NRP2, NTF3, NTRK2, PLA2G10, PPP3CB, PTK2, RAC1, RET, RUNX3, STAT3, VCL

Column: Table_1.XLS-1d-Symbol
Caption: PCA was applied to map various samples in a 3D space (Figure **1**)  Click here for additional data file
Genes (800): ABAT, ABCA1, ABCA8, ABCB4, ABCC2, ABCE1, ABHD1, ABI3, ABL2, ACBD5, ACER1, ACP3, ACTG2, ADAM23, ADAM8, ADAMTS14, ADAMTS8, ADCY8, ADCYAP1R1, ADGRF5, ADGRL3, ADH7, AFF4, AIF1, AIF1L, AK6, AKR1B1, ALDH1A3, ALDH6A1, AMDHD2, AOX1, AP1S1, AP2A2, APOBEC1, APOC4, AREG, ARG1, ARG2, ARHGAP22, ARHGAP25, ARHGAP31, ARHGAP45, ARHGAP9, ARHGDIG, ARHGEF19, ARHGEF37, ARL11, ART3, ARVCF, ASB9, ASH1L, ASRGL1, ATF5, ATP1A2, ATP6AP2, ATP6V1B2, ATP8A1, ATP8A2, ATP8B3, ATP8B4, AURKA, B3GALT2, B4GALT6, BAALC, BBOF1, BID, BIN2, BIRC5, BLNK, BMAL2, BMP3, BRDT, BRIP1, C16orf96, C1QTNF1, C1QTNF3, C1QTNF4, C2CD4D, C3, C5AR1, C6orf141, C6orf52, CA6, CACNA1A, CACNB3, CAMK2B, CAPN8, CARD9, CARMIL1, CASP3, CAV1, CAV2, CAVIN2, CCDC15, CCER1, CCNA2, CCNE1, CCNF, CCT5, CCT6A, CD14, CD163, CD180, CD2, CD300A, CD300C, CD300LD, CD3D, CD44, CD68, CD7, CD74, CD8A, CD8B, CDC25C, CDC45, CDC6, CDCA4, CDH11, CDK1, CDK2, CDT1, CELA1, CENPE, CENPH, CENPI, CENPN, CENPU, CFAP410, CFH, CFI, CFL1, CGREF1, CHAF1B, CHD3, CHEK1, CHI3L1, CHODL, CHRD, CHRDL1, CHST11, CHTF18, CILP, CLCF1, CLCN4, CLDN1, CLDN4, CLEC4D, CLIC1, CLSPN, CLVS1, CLYBL, CNFN, CNKSR2, CNN2, CNR2, COL11A1, COL11A2, COL6A5, COL7A1, CORO1A, COX6B2, CPEB3, CPED1, CPM, CPZ, CRABP1, CRELD2, CRISPLD1, CRLF1, CSF1R, CSF3R, CSMD1, CTPS1, CTRC, CTSZ, CX3CR1, CXCL14, CXCL2, CXCL3, CXCL6, CYBA, CYBB, CYP1A1, CYP26A1, CYP27B1, CYP7B1, DACT1, DCDC2, DDC, DDX21, DDX25, DDX39A, DIO3, DKK3, DNAI2, DNAJC9, DOK3, DONSON, DRC9, DSCC1, DSG2, DSN1, DTL, DUSP5, DUSP9, E2F8, EBP, EGFL6, EGFR, EIF4A1, EIF5A, ELMO1, ELOVL6, ELOVL7, EMB, EME1, EMG1, EML5, ENO1, EPC2, EPCAM, EPHX4, ERMN, ESYT3, EVPL, FADD, FAM124A, FAM167A, FAM180A, FAM194C, FAM228B, FAM81A, FANCA, FAP, FASN, FAT3, FBLIM1, FCGR1A, FCGR2A, FCGR2B, FCN1, FERMT3, FES, FGF4, FGR, FHL3, FIBIN, FIGNL1, FILIP1, FIS1, FMO2, FMO3, FOSL1, FREM1, FRRS1L, FSIP1, FTSJ3, FUT7, FUT8, FXYD3, FXYD5, GAL, GALK1, GALNT13, GALNTL6, GARNL3, GATAD1, GCKR, GDF15, GDNF, GFAP, GINS2, GIPC2, GJB3, GJC2, GLDC, GLIS3, GLOD5, GLRB, GLT8D2, GLYCTK, GMNN, GNA15, GNAT2, GNAZ, GNRH1, GPLD1, GPM6A, GPNMB, GPR31, GPR83, GPR84, GPR85, GPX1, GREB1L, GRIA2, GRID2, GRXCR1, GTSE1, GUCY1A1, GZMM, HCK, HCLS1, HDAC11, HEATR1, HECW2, HEYL, HHIPL1, HIP1, HK3, HLA-DOA, HLA-DRB5, HMGA1, HMOX1, HNRNPD, HOXA2, HOXC11, HOXC5, HROB, HSD17B13, HSPA12A, HSPA4L, HSPA8, HSPD1, HTATIP2, HYCC2, IBSP, IFNE, IGFBP3, IGFBP4, IGIP, IGLON5, IL10RA, IL12RB1, IL18, IL1R2, IL1RN, IL21R, IL33, IL33R, IL4R, IL6, ILDR1, INHBA, INPP5D, IPO5, IRF8, ISLR, ITGAL, ITGB2, ITIH3, ITM2A, JMJD6, JUNB, KAZALD1, KCNAB1, KCNJ13, KCNK12, KCNK13, KCNK5, KCNN4, KDM4B, KHDRBS1, KIAA1549L, KIF15, KISS1R, KLF5, KLHL6, KLK5, KLRB1, KNTC1, KPNA2, KPNB1, KRT18, LBP, LCA5L, LCP1, LCP2, LEPR, LGALS3, LGI3, LGMN, LGR6, LILRB4, LIN7B, LIX1L, LMNA, LMNB1, LMNB2, LMO4, LPL, LRIT3, LRP8, LRR1, LRRC24, LRRN1, LRRTM2, LSAMP, LSMEM2, LTBP2, LYPD6B, LYZ, MAB21L3, MAMDC2, MAP3K13, MAPK1, MAPK11, MAPK8IP3, MAPT, MASTL, MCEMP1, MCM10, MCM2, MCM3, MCM5, MCM6, MCM7, ME1, ME2, ME3, MEGF10, MELK, MELTF, MFAP5, MFSD1, MGAT4A, MIA, MID1, MIS18A, MMP12, MMP16, MMP27, MMP9, MMS22L, MOSPD2, MPEG1, MRAP, MRAP2, MRAS, MRPS18B, MRTO4, MS4A2, MS4A3, MSN, MSR1, MTURN, MYBL2, MYO1F, MYOF, NAALAD2, NABP1, NAT8, NCAM1, NCAPG, NCF1, NCF2, NDNF, NDRG2, NECTIN1, NFAM1, NFATC2, NGF, NGFR, NHERF4, NHP2, NIF3L1, NIPSNAP3A, NKAIN1, NKD1, NLRC4, NLRP3, NOC2L, NOLC1, NOP56, NPAS2, NPM1, NPPC, NPTX2, NR3C2, NRG1, NRP1, NRP2, NRTN, NRXN2, NTF3, NTM, NTRK2, NUCB1, NUDT11, NUP43, NXPE1, OCIAD2, OCLN, ODAD2, OGN, OLFM1, OLFML1, OLFML2A, OLR1, OR10X1, OR2D2, OR4C45, OR4X1, OR51I1, OR5AP2, OR6K6, OR8H2, OR9I1, ORC1, ORC6, P2RX6, P2RY6, PAK1IP1, PAMR1, PAPLN, PAQR5, PARVG, PATJ, PBK, PCDH11X, PCDH7, PCLAF, PCLO, PCNA, PCP2, PCTP, PDPN, PDZRN3, PF4, PGAP6, PHKB, PHLDA1, PHYHD1, PILRA, PILRB, PKIA, PLA2G10, PLA2G2A, PLA2G5, PLA2G7, PLAC1, PLAUR, PLBD2, PLCB1, PLCXD3, PLIN2, PLK1, PLK4, PLK5, PLP2, PLSCR4, PLXNB2, PMEPA1, PNO1, PNPLA3, POLE, POLE2, POLR1E, PPM1G, PPP1R14B, PPP1R18, PPP2R2B, PRAM1, PROM1, PRSS22, PRSS35, PRXL2A, PSMD3, PTAFR, PTGER2, PTGIS, PTPDC1, PTPN2, PTPRN, RAB11FIP4, RAB22A, RAB32, RAB40B, RAC2, RAD51, RAMP2, RAN, RANBP1, RANGAP1, RBM26, RBM3, RBM44, RBMS1, RCC2, RCL1, RD3L, RDH10, RDH12, REN, RET, RFC4, RFLNA, RFTN2, RGR, RGS1, RGS13, RGS22, RHOBTB3, RHOT1, RIPK3, RLBP1, ROBO2, RPF2, RPL10L, RPS6KA1, RRM1, RRM2, RRP9, RSPH9, RTKN2, RUMY1, RUNX1, RUNX2, RUNX3, S100A8, S100A9, SASH3, SBK1, SBNO2, SCD, SCRG1, SDAD1, SDC1, SDC4, SDF2L1, SELP, SEMA4A, SEMA4G, SERPINB10, SETSIP, SFTPA1, SH2D5, SHMT1, SHMT2, SINHCAF, SKA1, SLA, SLC12A2, SLC15A3, SLC16A6, SLC18A2, SLC18A3, SLC1A1, SLC1A5, SLC22A1, SLC23A1, SLC25A23, SLC25A27, SLC26A1, SLC30A10, SLC35D3, SLC39A14, SLC41A2, SLC43A2, SLC44A4, SLC45A4, SLC4A7, SLC6A20, SLC7A7, SMARCA4, SMARCE1, SMIM1, SNRPA, SNRPD1, SNX20, SOCS3, SORCS2, SOX2, SPATA46, SPATS2, SPDL1, SPDYA, SPHK1, SPINT1, SPMIP7, SPON1, SPRED1, SPRED3, SRSF2, SRXN1, SSBP2, SSPN, ST8SIA2, STARD10, STAT3, STEAP1, STEAP2, STIL, STIP1, STRBP, STXBP2, SUSD3, SV2B, SYCE3, SYDE2, SYK, SYN2, TACC3, TACR2, TAGLN2, TBATA, TBXAS1, TC2N, TCF4, TCF7L2, TEKT2, TESC, TET1, TFAP2C, TFCP2L1, TFF3, TGFA, THBS2, TIMELESS, TIMP1, TIPE2, TK1, TKTL1, TLR2, TLX2, TMA16, TMEM178B, TMEM45B, TNC, TNFAIP2, TNFRSF12A, TNFSF11, TNFSF15, TNNI3, TOMM40, TOMM70, TONSL, TOP2A, TPPP3, TRA2B, TRABD, TRB, TRH, TRHR, TRIL, TRIP13, TRMT61A, TRPM2, TSPAN1, TSPAN13, TSPAN17, TSPO, TSR1, TSSK2, TTK, TTYH2, TUBB2B, TUBB6, TXNRD1, TYROBP, TYRP1, UBE2K, UBE2N, UBE2T, UCK2, UCN2, UGDH, UGGT1, UGT1A3, UGT3A1, UHRF1, ULK1, UNG, USP43, VAV1, VAX1, VEPH1, VGF, VKORC1, VMO1, VMP1, VSIG4, VSNL1, VSTM4, WDFY4, WDHD1, WDR1, WDR17, WDR43, WDR46, WNT11, ZBTB20, ZC2HC1B, ZNF106, ZNF341, ZNF365, ZNF831, ZPLD1, ZWILCH

Column: Table_1.XLS-4d-Symbol
Caption: PCA was applied to map various samples in a 3D space (Figure **1**)  Click here for additional data file
Genes (1248): AACS, AARD, ABAT, ABCA1, ABCB4, ABCC2, ABHD1, ABI3, ABLIM1, ACACA, ACAT2, ACBD5, ACER1, ACP3, ACSL1, ACSS2, ACTG2, ADAM8, ADAMTS7, ADAMTS8, ADAMTSL2, ADAP2, ADCY8, ADGRE1, ADGRL3, AFF4, AGPS, AHNAK2, AIF1, AIF1L, AKR1B1, AKT3, ALDH1L1, ALDH6A1, AMDHD2, AMIGO1, ANKLE1, ANKRD13A, AOX1, AP1B1, AP1S1, AP2A2, APLNR, APOBEC1, APOC4, APOE, APPBP2, AQP11, AQP2, ARAF, ARC, AREG, ARG1, ARG2, ARHGAP11A, ARHGAP12, ARHGAP22, ARHGAP25, ARHGAP31, ARHGAP45, ARHGAP9, ARHGEF37, ARHGEF39, ARHGEF9, ARL11, ARMH4, ARPC1B, ARRB1, ARSK, ART3, ARVCF, ASB9, ASCL3, ASH1L, ASPM, ASRGL1, ATF5, ATP1A2, ATP6AP2, ATP6V1B2, ATP8A1, ATP8A2, ATP8B4, ATP9A, AURKA, AURKB, B3GALNT1, B3GALT2, B4GALNT4, BAALC, BBOF1, BCAR3, BCL11B, BCL2L14, BEAN1, BEND6, BHLHE22, BICDL2, BID, BIN2, BIRC5, BLNK, BMAL2, BMP3, BNIP3, BOD1L1, BORA, BRCA1, BRCA2, BRDT, BRIP1, BUB1, BUB1B, C16orf96, C1QA, C1QB, C1QC, C1QTNF12, C1QTNF3, C1QTNF4, C1QTNF5, C1orf162, C2CD4D, C3, C3orf80, C5AR1, C6orf141, C9orf50, CA6, CACNA1A, CACNA1B, CACNB2, CACNB3, CALB1, CALHM6, CAMK2B, CAPN8, CARD11, CARD9, CASP3, CASP6, CAV1, CAV2, CAVIN2, CBFB, CCDC15, CCDC82, CCDC92, CCDC93, CCER1, CCHCR1, CCL17, CCL22, CCL5, CCM2L, CCN4, CCNA2, CCNB1, CCNB2, CCND1, CCND3, CCNE1, CCNF, CCSER2, CCT6A, CD14, CD163, CD180, CD2, CD247, CD276, CD300A, CD300C, CD300LD, CD3D, CD3E, CD44, CD5, CD6, CD68, CD82, CD83, CD86, CD8A, CD8B, CD9, CDC20, CDC25C, CDC45, CDC6, CDCA2, CDCA3, CDCA4, CDCA8, CDH17, CDHR5, CDK1, CDK2, CDK4, CDK5RAP2, CDKL2, CDKL5, CDKN2C, CDT1, CELA1, CENPA, CENPE, CENPF, CENPH, CENPI, CENPL, CENPN, CENPQ, CENPT, CENPU, CENPW, CEP15, CEP295, CEP55, CEP72, CERS2, CERT1, CFAP410, CFH, CFI, CFL1, CFL2, CGREF1, CHAF1A, CHAF1B, CHD7, CHEK1, CHI3L1, CHODL, CHRDL1, CHST11, CHST2, CHSY1, CHTF18, CIITA, CITED1, CLCF1, CLCN3, CLCN4, CLDN4, CLEC10A, CLEC4D, CLIC1, CLSPN, CLSTN2, CLVS1, CMTM7, CNMD, CNN2, CNR2, CNTLN, COBLL1, COL11A2, COL18A1, COL2A1, COL6A5, COL7A1, CORO1A, COX11, CP, CPEB3, CPM, CPSF6, CPZ, CRABP1, CRBN, CREB1, CRISPLD2, CRLF1, CRYAB, CRYBA4, CRYM, CSF1R, CSF3R, CSMD1, CSRNP3, CTHRC1, CTRC, CTSA, CTSB, CTSD, CTSE, CTSS, CTSW, CTSZ, CX3CR1, CXADR, CXCL14, CXCL3, CXCL6, CXCR3, CXCR6, CYB561, CYB5A, CYBA, CYBB, CYP1A1, CYP26A1, CYP27B1, CYP51A1, CYP7B1, DBF4, DCDC2, DCLK3, DDAH1, DDC, DDIAS, DDR2, DDX11, DDX19A, DEPDC1B, DGAT2, DHCR24, DIAPH3, DIO2, DIO3, DKK3, DLGAP5, DNAI2, DNAJC9, DNMT1, DOCK8, DOK3, DONSON, DRC3, DRC9, DSCC1, DSG2, DSN1, DTL, DUSP15, DUSP5, DUSP6, DUT, DYNLT5, E2F1, E2F8, EBP, ECT2, EFHC1, EGFL6, EIF4A1, ELK3, ELMO1, ELOVL6, ELOVL7, EMB, EME1, EMILIN1, EML5, ENSA, ENTPD5, EPCAM, EPDR1, EPHX4, ERBB4, ERCC8, ERMN, ESM1, ESPL1, ESPN, ESYT3, ETV4, EVPL, EZH2, FA2H, FABP7, FADD, FAM107A, FAM110A, FAM111A, FAM124A, FAM167A, FAM178B, FAM180A, FAM20C, FAM81A, FANCA, FAR1, FASLG, FASN, FAT3, FBLIM1, FBLN1, FBXL4, FBXO5, FCGR1A, FCGR2A, FCGR2B, FCMR, FCN1, FDFT1, FDPS, FERMT3, FES, FGD2, FGF1, FGF4, FGF7, FGR, FHIT, FHL3, FIBIN, FIGNL1, FILIP1, FIS1, FITM2, FKBP15, FKTN, FMNL3, FMO2, FMO3, FN1, FOLR2, FOSL1, FOXM1, FRMD8, FRRS1, FRRS1L, FRY, FST, FURIN, FUT4, FUT7, FUT8, FXYD3, FXYD5, FZD2, GADL1, GALK1, GALNT13, GALNT6, GALNTL6, GARNL3, GAS2, GCA, GDF15, GDNF, GFAP, GHR, GID4, GINS2, GJB1, GJB3, GLCCI1, GLDC, GLIS3, GLOD5, GLRB, GLYCTK, GMNN, GNA15, GNAZ, GNRH1, GOLM1, GPAT3, GPC1, GPLD1, GPM6A, GPNMB, GPR155, GPR160, GPR171, GPR18, GPR31, GPR68, GPR83, GPR84, GPX1, GRAMD2A, GREB1L, GRIA2, GRID2, GRN, GRXCR1, GSAP, GSTA1, GSTO2, GTSE1, GUCY2C, GUSB, GXYLT1, GZMA, GZMK, H2AX, HAAO, HACD3, HAPLN2, HAUS4, HCK, HCLS1, HDAC11, HEBP2, HECW2, HEPACAM, HERC1, HEYL, HHIPL1, HK3, HLA-DQB1, HLA-DRA, HMGA1, HMGCR, HMGCS1, HMOX1, HNRNPD, HOXA2, HOXC11, HOXC5, HROB, HS6ST1, HSD17B7, HSPA12A, HSPA4L, HSPA8, HSPB2, HTATIP2, HTR2B, HYCC2, HYLS1, IDI1, IER5L, IFI30, IFNE, IGFBP3, IGFBP4, IGFBP6, IGIP, IL10RA, IL18, IL1RAP, IL1RN, IL21R, IL2RB, IL33R, IL4I1, IL4R, IL6, IL7R, ILDR1, INCENP, INHBA, INPP5D, INSIG1, IQCJ-SCHIP1, IQSEC1, IRF8, ISY1-RAB43, ITGA10, ITGA6, ITGAL, ITGAV, ITGB2, ITIH3, ITK, JUNB, KAT6A, KAZALD1, KCNAB1, KCNAB3, KCNC3, KCNG2, KCNJ13, KCNK12, KCNK13, KCNK5, KCNN4, KHDRBS1, KIAA1549L, KIF11, KIF14, KIF15, KIF18A, KIF20A, KIF20B, KIF22, KIF23, KIF26B, KIF2C, KIF4A, KIF5B, KIFC1, KISS1R, KLHL2, KLHL6, KLK5, KLRB1, KLRD1, KNSTRN, KNTC1, KPNA2, KPNB1, KRAS, KRT18, LAT, LBP, LCA5L, LCK, LCP1, LCP2, LDB1, LDLRAD4, LEPR, LGALS3, LGI3, LGMN, LGR6, LHFPL2, LIFR, LIG1, LILRB4, LIMCH1, LIMD2, LIN7A, LIN7B, LITAF, LIX1L, LMNB1, LMNB2, LMO4, LOC728392, LPAR4, LPL, LRCH4, LRIT3, LRP11, LRP2, LRP8, LRR1, LRRC17, LRRC24, LRRN1, LRRTM2, LSAMP, LSMEM2, LTBP2, LYPD6B, LYZ, MAB21L3, MACROH2A1, MAD2L1, MADD, MAMDC2, MAN1C1, MAOA, MAOB, MAP3K13, MAP4K1, MAPK1, MAPK11, MAPK8IP3, MAPT, MASTL, MCEMP1, MCM10, MCM2, MCM3, MCM5, MCM6, MCM7, MCPH1, MDFIC, ME1, ME2, ME3, MELK, MELTF, MEX3A, MFSD1, MFSD2A, MGAT4A, MGST3, MIA, MID1, MIS18A, MIS18BP1, MITF, MKI67, MMD, MMP11, MMP12, MMP13, MMP24, MMP27, MMP7, MMP9, MMS22L, MOXD1, MPEG1, MPV17L, MPZL2, MRAP, MRAP2, MRAS, MRC1, MRGPRX3, MRPS7, MS4A2, MS4A3, MSH2, MSMO1, MSR1, MTFR2, MTURN, MVD, MVK, MXD3, MYBL2, MYH10, MYO1F, MYO7A, MYOF, NACC2, NAP1L1, NAT8, NAV2, NCAPD2, NCAPG, NCAPG2, NCF1, NCF2, NCKAP1L, NCOA2, NCOR1, NDC80, NDNF, NDRG2, NECTIN1, NEIL3, NELL1, NETO2, NEURL3, NFAM1, NFKBIE, NGEF, NGFR, NGLY1, NHERF4, NHP2, NIF3L1, NINJ1, NIPA1, NIPSNAP3A, NKAIN1, NKD1, NKG7, NKIRAS1, NLRC4, NLRP10, NLRP3, NME4, NMT2, NPAS2, NPL, NPM1, NPW, NQO1, NR3C2, NRG1, NRN1, NRP1, NRTN, NRXN2, NSD2, NSDHL, NT5C, NT5E, NTRK2, NUDT11, NUF2, NUSAP1, OCIAD2, OLFM1, OLFML1, OLFML2A, OLR1, OPLAH, OR10X1, OR2D2, OR4C45, OR4X1, OR51I1, OR5AP2, OR6K6, OR8H2, OR9I1, ORC1, OSBPL3, OSBPL5, OTUD3, OTUD6B, P2RX4, P2RX6, P2RY12, P2RY6, P4HTM, PAK1, PANK1, PAPLN, PAQR5, PAQR6, PARD6B, PARVG, PASK, PATJ, PBK, PBX2, PCDH11X, PCDH17, PCDHAC2, PCLAF, PCLO, PCNA, PCSK5, PCSK6, PCTP, PDILT, PDPN, PEA15, PEMT, PENK, PEX19, PF4, PFKFB4, PGAP6, PHF8, PHKB, PHLDA1, PHYHD1, PIK3CD, PILRA, PILRB, PIMREG, PIP4K2A, PIR, PKIA, PKIB, PKP4, PLA2G10, PLA2G4A, PLA2G5, PLA2G7, PLAAT3, PLAC1, PLAUR, PLCB1, PLCD1, PLCXD3, PLD1, PLEKHO1, PLIN2, PLK1, PLK4, PLOD2, PLP2, PLPP3, PLSCR1, PLSCR4, PLTP, PLXNB2, PLXNC1, PMEPA1, PMP2, PMVK, PNOC, PNPLA3, POC1A, POLE, POLE2, POMC, POU2F2, PPARA, PPM1L, PPP1R14B, PPP1R16B, PPP1R18, PPP2R2B, PRAG1, PRAM1, PRC1, PRCP, PRELID1, PRF1, PRIM2, PRKCA, PRKCB, PRKD1, PRMT2IP, PROM1, PRRG3, PRSS22, PRSS35, PRTFDC1, PRXL2A, PSAT1, PTAFR, PTER, PTGER2, PTGS1, PTPDC1, PTPN2, PTPN22, PTPRJ, PTPRN, PTPRZ1, PTTG1, PWWP3B, PXMP2, QPRT, RAB11FIP4, RAB13, RAB22A, RAB32, RAB40B, RAB6B, RAC1, RAC2, RACGAP1, RAD18, RAD51, RALGAPA1, RAMP3, RANGAP1, RAP1GDS1, RAPSN, RARRES1, RBM26, RBM3, RBM44, RBP1, RBP2, RCAN2, RCC2, RDH10, RDH11, RDH12, REN, RET, RFC2, RFC3, RFC4, RGR, RGS1, RGS10, RGS13, RGS22, RHBDF2, RHOBTB3, RHOC, RILPL1, RIPK3, RLBP1, RMDN2, RNASET2, ROBO3, RORA, RPL10L, RPS6KA1, RRM1, RRM2, RTKN2, RUMY1, RUNX1, RUNX2, RUNX3, S100A3, SACK1D, SARAF, SASH3, SATB1, SBK1, SBNO2, SBSPON, SC5D, SCD, SCRG1, SDAD1, SDC1, SDF2L1, SECISBP2L, SELENOI, SELP, SEMA4A, SEMA4G, SEMA5A, SEPTIN1, SERPINB10, SFMBT1, SFRP1, SFRP5, SFTPA1, SGCB, SGCD, SGO1, SGPP2, SH2D1A, SH2D2A, SH2D5, SHCBP1, SHMT1, SIDT1, SINHCAF, SIPA1, SKA1, SKA3, SKAP2, SKIL, SLA, SLC12A2, SLC13A3, SLC15A3, SLC16A1, SLC18A2, SLC18A3, SLC1A1, SLC1A5, SLC22A1, SLC25A23, SLC25A27, SLC25A29, SLC25A33, SLC26A1, SLC27A4, SLC2A1, SLC35D3, SLC38A1, SLC39A14, SLC39A6, SLC41A2, SLC43A2, SLC45A4, SLC4A4, SLC4A7, SLC5A3, SLC6A20, SLC7A5, SLC7A7, SLC8A1, SLC9A6, SLCO3A1, SMARCA4, SMARCE1, SMC4, SMIM10L1, SMIM3, SMPD3, SNN, SNRPA, SNRPN, SNX13, SNX20, SOCS3, SORCS2, SOX2, SOX4, SPAG5, SPART, SPATS2, SPC24, SPC25, SPDL1, SPDYA, SPECC1, SPHK1, SPIRE2, SPMIP7, SPN, SPON1, SPRED1, SPRED3, SPTLC2, SQLE, SRD5A1, SRPX2, SRXN1, SSBP2, SSBP4, ST14, ST3GAL3, ST8SIA1, ST8SIA2, STAP1, STARD10, STAT3, STAT4, STEAP1, STEAP2, STIL, STXBP2, SUSD3, SV2A, SV2B, SVIP, SVOP, SYCE3, SYDE2, SYK, SYN2, SYNE1, SYNJ2, SYNJ2BP, SYNPO, TACC3, TAGLN2, TBATA, TBXAS1, TC2N, TCF4, TCTA, TEAD2, TEDC2, TENM3, TESC, TET1, TFAP2C, TFB1M, TFCP2L1, TFF3, TGFA, TGFB1, TGFBR1, TGIF1, THBS2, THEM4, THRB, THY1, TIMELESS, TIMP1, TIMP3, TIPE2, TK1, TLCD1, TLCD3A, TLE1, TLR2, TLX2, TM7SF2, TMCC3, TMEM100, TMEM108, TMEM117, TMEM119, TMEM123, TMEM144, TMEM176A, TMEM178B, TMEM196, TMEM200A, TMEM202, TMEM255A, TMEM26, TMEM273, TMEM37, TMEM45B, TMEM47, TMEM59L, TMEM62, TMEM63A, TMEM63C, TNC, TNFAIP2, TNFRSF12A, TNFSF11, TNFSF15, TNFSF4, TNIP2, TONSL, TOP2A, TPPP3, TPX2, TRA2B, TRABD2B, TRAF4, TRAIP, TRB, TRH, TRHR, TRIP13, TROAP, TRPM2, TSPAN1, TSPAN13, TSPAN17, TSSK2, TST, TTC22, TTC9B, TTK, TTYH2, TUBB2B, TUBB6, TXK, TYROBP, TYRP1, UBE2C, UBE2K, UBE2N, UBE2T, UBTD1, UCK2, UCN2, UCP2, UGDH, UGGT1, UGT1A3, UGT8, UHRF1, UMOD, UNC13C, UNG, UPK1B, USP43, VAV1, VAX1, VEPH1, VGF, VMP1, VRK1, VSIG4, VSNL1, WDFY4, WDHD1, WDR1, WDR17, WDR43, WDR54, WNT11, XCL1, YIPF6, ZAP70, ZBTB20, ZC2HC1B, ZDHHC2, ZFAT, ZHX1, ZNF106, ZNF275, ZNF341, ZNF710, ZNF770, ZNF831, ZPLD1, ZWILCH
